Paper: PMC4677459
Gene lists read by software from the paper's tables and supplementary files (Rummagene). Names were converted to human gene symbols, whatever the organism studied; row order is not kept.

Column: NIHMS65392-supplement-Dataset3.xlsx-SRF-Unnamed_2
Caption: the gene expression changes we observed are consistent with our previous report identifying the **3**
Genes (58): ACTA2, ACTG2, ADM, AOC3, ARHGDIG, ATF3, CALD1, CASP1, CCDC80, CCN1, CCN2, CDH11, CFL2, CLHC1, CNN1, CORO1A, DLGAP5, DUSP6, EDN1, ELF3, EMP1, FGFR3, FHL2, FOSB, FOSL1, FSCN1, GADD45G, GBP2, HOXB5, HOXC6, HSPA1B, ITGB1BP2, KLF6, KRT17, LDB2, LY9, MYL9, NLRP1, NRP1, OAS2, PLAC8, PLEKHG2, POU2AF1, PTGS2, RSU1, SDC4, SERPINH1, SLC2A1, SLC40A1, SLC8A1, SLC9A1, TTLL5, TXNIP, ULBP1, VAV3, VIL1, WWTR1, ZNF548

Column: NIHMS65392-supplement-Dataset3.xlsx-STAT1_STAT2-Unnamed_1
Caption: the gene expression changes we observed are consistent with our previous report identifying the **3**
Genes (38): ACTA2, APOL6, BACE1, CARD6, CDC45, CIITA, CMBL, CYP1B1, CYP27B1, DPP4, EGLN3, EMID1, FCGRT, GBP2, HSPA1A, ICAM1, IFI6, IFIT1, IFIT2, IFIT3, IGLL1, IRF7, ISG15, ISG20, JAK3, LCN2, MDM2, NUF2, OAS2, RPL37, RSAD2, S100A10, S100P, SCUBE1, SKP2, SLC8A1, TCEAL1, TLR3

Column: NIHMS65392-supplement-Dataset3.xlsx-STAT1_STAT2-Unnamed_2
Caption: the gene expression changes we observed are consistent with our previous report identifying the **3**
Genes (56): ACTA2, AGT, APOL6, BACE1, BCL2L1, BIRC5, C1S, CARD6, CASP1, CDC45, CDKN1A, CIITA, CMBL, CNN1, CRYBB1, CYP1B1, CYP27B1, DPP4, EDN1, EGLN3, EMID1, FAS, FCGRT, GBP2, GLS, GNAZ, GSDMA, HMOX1, HSPA1B, ICAM1, IFI6, IFIT1, IFIT2, IFIT3, IGLL1, IRF7, ISG15, ISG20, JAK3, KRT17, LCN2, MDM2, NUF2, OAS2, PRKCE, PTGS2, RPL37, RSAD2, S100A10, S100P, SCUBE1, SKP2, SLC8A1, SLPI, TLR3, TNFSF10

Column: NIHMS65392-supplement-Dataset3.xlsx-HIF1A-Unnamed_1
Caption: the gene expression changes we observed are consistent with our previous report identifying the **3**
Genes (61): ABCC3, ADA, AK3, ANKRD37, ARRDC3, BACE1, BAMBI, BHLHE41, BTG2, CACNA1H, CBS, CCL20, CCN2, CD55, COXFA4L2, CXCR4, CYP1A1, DDB2, DDIT4, EGLN3, FOXM1, GTF2IRD2, HDAC2, HIVEP2, HOXA4, HSPA1A, KANK1, KLF10, KLF8, LSS, MAT2A, MMP2, NDRG1, P4HA2, PAH, PDE4A, PDE4D, PDK1, PDK4, PLOD1, PNRC1, R3HDM1, RNF183, RPSA, S100P, SETD2, SLC2A1, SLC2A4, SLC8A1, SPAG4, SULF1, TCAF2, TCEAL1, TCP11L2, TIPARP, TLE2, TNFAIP2, VLDLR, ZFP14, ZNF469, ZNG1A

Column: NIHMS65392-supplement-Dataset3.xlsx-HIF1A-Unnamed_2
Caption: the gene expression changes we observed are consistent with our previous report identifying the **3**
Genes (129): ABCC3, ADA, ADM, AGT, AK4, ANKRD37, ANXA2, AQP1, ARRDC3, ASS1, ATF3, AURKA, BACE1, BAMBI, BCL2L1, BHLHE40, BHLHE41, BIRC5, BTG2, CA9, CABLES1, CACNA1H, CAPG, CBS, CCL20, CCN2, CCNB1, CD55, CDKN1A, CDKN1C, CLU, COXFA4L2, CTSV, CXCL8, CXCR4, CYP1A1, DDB2, DDIT4, DEFB1, DRAM1, EDN1, EDN2, EFNA3, EGLN3, EIF4EBP1, FOXM1, FSCN1, GADD45B, GTF2IRD2, H4C1, H4C11, H4C13, H4C14, H4C16, H4C3, H4C4, H4C6, H4C8, H4C9, HDAC2, HIF1A, HIVEP2, HMOX1, HOXA4, HSPA1B, ILF3, INHBB, KANK1, KITLG, KLF10, KLF8, KRT14, LAMA3, LGALS1, LSS, MAT2A, MFN2, MKI67, MMP2, MT1E, MT1F, MXI1, NCOA5, NDRG1, NOD2, NPTX1, P4HA2, PAH, PCK2, PDE4A, PDE4D, PDGFB, PDK1, PDK4, PFKFB4, PLAUR, PLOD1, PNRC1, PPFIA4, PPP1R3C, PTGS2, R3HDM1, RNF183, RPSA, S100P, SEMA4D, SLC2A1, SLC2A4, SLC8A1, SPAG4, SQLE, STC1, SULF1, TCAF2, TCP11L2, TFRC, TGFB3, TIPARP, TLE2, TNFAIP2, TNRC18, TTN, TUBB3, TUBD1, VASN, VLDLR, WWTR1, ZFP14, ZNG1A

Column: NIHMS65392-supplement-Dataset3.xlsx-RELA-Unnamed_1
Caption: the gene expression changes we observed are consistent with our previous report identifying the **3**
Genes (86): ABCA1, AKR1C2, ARHGEF2, ARHGEF39, BACE1, BBC3, BTG2, CACNA1H, CAVIN3, CBS, CCL15, CCL20, CCN2, CCR7, CCRL2, CD55, CD59, CDC20, CIITA, CXCL16, CXCR4, CYP27B1, DAGLA, DBI, DDR1, DIO2, E2F1, ELF3, EPAS1, FABP5, FCGRT, HIF1A, HOXC4, HSPA1A, HSPA5, ICAM1, IER5, IFIT3, IL17C, IRF7, ISG20, ITPR1, JUN, KCNH2, KLF6, LAMB3, LAMP3, LCN2, MAT2A, MDM2, MIA, MMP2, NAIP, NRF1, OXTR, PADI1, PDE3A, PDE4D, PDF, PDGFA, PGF, PLD1, PLK1, PLK2, POU2AF1, RAG1, RIPOR3, RRM2, S100A10, SAT1, SGK1, SKP2, SLC2A1, SLC2A4, SLC2A5, SLC39A8, SLC6A4, SOD1, SPIB, TCEAL1, TFF1, TIMP2, TLE1, TNFAIP2, TRAF1, UCHL1

Column: NIHMS65392-supplement-Dataset3.xlsx-RELA-Unnamed_2
Caption: the gene expression changes we observed are consistent with our previous report identifying the **3**
Genes (149): ABCA1, AGT, AKR1C2, ARHGEF2, ARHGEF39, ASS1, ATF3, BACE1, BBC3, BCL2L1, BHLHE40, BIRC5, BTG2, CA9, CACNA1H, CAPN2, CAVIN3, CBS, CCL15, CCL20, CCN1, CCN2, CCNB1, CCR7, CCRL2, CD55, CD59, CDC20, CDKN1A, CDKN2C, CIITA, COL7A1, CTSB, CTSV, CXCL16, CXCL8, CXCR4, CYP27B1, DAGLA, DBI, DDR1, DIO2, DRAM1, DRD2, E2F1, EDN1, ELF3, EPAS1, EXD3, FABP5, FAS, FCGRT, FLOT1, FOSB, FSCN1, G0S2, GADD45B, GADD45G, GDF15, GZMB, HIF1A, HMOX1, HOXC4, HSPA1B, HSPA5, ICAM1, IER5, IFIT3, IL17C, IL32, IRF7, ISG20, ITPR1, JUN, KCNH2, KCNN4, KIT, KITLG, KLF6, KNL1, LAMB3, LAMP3, LCN2, LGALS1, LRRC19, MAT2A, MDM2, MIA, MMP2, MT1E, MYB, NAIP, NFE2L2, NINJ1, NOD2, NRF1, NRP1, OPTN, OXTR, PADI1, PCK1, PCK2, PDE3A, PDE4D, PDGFA, PDGFB, PGF, PLA2G2A, PLAUR, PLD1, PLEC, PLK1, PLK2, PLK4, POU2AF1, PTGS2, PTPRZ1, RAG1, RIPOR3, RRM2, RUNX1, S100A10, SAT1, SDC4, SGK1, SKP2, SLC2A1, SLC2A4, SLC2A5, SLC39A8, SLC6A4, SMPD1, SOD1, SPIB, SQSTM1, STAMBPL1, STC1, TFAP2A, TFF1, TIMP2, TLE1, TNFAIP2, TNFRSF10B, TNFRSF12A, TNFSF10, TPBG, TRAF1, UCHL1, WWTR1

Column: NIHMS65392-supplement-Dataset3.xlsx-NFKB1-Unnamed_1
Caption: the gene expression changes we observed are consistent with our previous report identifying the **3**
Genes (62): ABCA1, ALOX5, ARHGEF2, ARHGEF39, BACE1, BAMBI, CACNA1H, CCL15, CCL20, CCN2, CCR7, CCRL2, CD55, CD59, CXCR4, CYP27B1, DBI, DHRS12, E2F1, EGFR, ELF3, FABP5, FCGRT, GBP2, HDAC2, HIF1A, HOXC4, HSPA1A, ICAM1, IFIT3, IL17C, IRF7, ISG20, ITPR1, KCNH2, LCN2, MAT2A, MDM2, MMP2, NAIP, OXTR, PADI1, PCLAF, PLK1, PLK2, RAG1, RRM2, S100A10, SAT1, SKP2, SLC2A1, SLC2A4, SLC6A4, SOX8, SPEF1, SPIB, TCEAL1, TFF1, TIMP2, TRAF1, TRIM31, UCHL1

Column: NIHMS65392-supplement-Dataset3.xlsx-NFKB1-Unnamed_2
Caption: the gene expression changes we observed are consistent with our previous report identifying the **3**
Genes (121): ABCA1, AGT, ALOX5, ARHGEF2, ARHGEF39, ASS1, ATF3, BACE1, BAMBI, BCL2L1, BHLHE40, BIRC5, CACNA1H, CCL15, CCL20, CCN1, CCN2, CCR7, CCRL2, CD55, CD59, CDKN1A, CTSB, CTSV, CXCL8, CXCR4, CYP27B1, DBI, DHRS12, DRAM1, DRD2, E2F1, EDN1, EGFR, ELF3, EXD3, FABP5, FAS, FCGRT, FLOT1, FOSB, FSCN1, G0S2, GADD45B, GADD45G, GBP2, GZMB, H4C1, H4C11, H4C13, H4C14, H4C16, H4C3, H4C4, H4C6, H4C8, H4C9, HDAC2, HIF1A, HMOX1, HOXC4, HSPA1B, ICAM1, IFIT3, IL17C, IL32, IRF7, ISG20, ITPR1, KCNH2, KCNN4, KITLG, LCN2, LGALS1, LMNA, LRRC19, MAT2A, MDM2, MMP2, MT1E, MYB, NAIP, NFATC2, NFE2L2, NOD2, NRP1, OPTN, OXTR, PADI1, PCLAF, PDGFB, PLA2G2A, PLAUR, PLK1, PLK2, PLK4, PRDM1, PRDM8, PTGS2, RAG1, RRM2, RUNX1, S100A10, SAT1, SDC4, SKP2, SLC2A1, SLC2A4, SLC6A4, SMPD1, SOX8, SPEF1, SPIB, SQSTM1, TFF1, TIMP2, TNFRSF12A, TNFSF10, TRAF1, TRIM31, UCHL1

Column: NIHMS65392-supplement-Dataset1.xlsx-CMPD1_in_Colo205-Transcription_Factors
Caption: between the effects of compound treatment between LS174T and COLO205 cells (Fig. 5b and **Supplementary data set 1**)
Genes (79): ARNT, BACH2, BMAL1, CDX2, CHD7, CLOCK, CREB1, E2F1, E2F2, E2F3, E2F4, E2F6, E2F7, EBF1, EGR1, EPAS1, ESR2, ETS1, ETS2, FOXM1, FOXO1, FOXO3, FOXP3, GRHL2, GTF2B, HIC1, HIF1A, HSF1, IRF1, IRF2, IRF4, IRF8, IRF9, JUN, KLF10, KLF4, KLF6, MITF, MYC, NANOG, NFIB, NFYA, NFYB, NR1H4, NR3C2, NRL, OTX2, PAX5, POLR2A, PPARA, PPARG, RBMS1, REST, RUNX2, RXRA, RXRB, RXRG, SOX2, SOX4, SP1, SP3, SPDEF, SPI1, SRF, STAT1, STAT2, STAT3, STAT5A, TAF3, TBP, TCF4, TEAD1, TEAD4, TFEB, VDR, YBX1, ZBTB16, ZBTB2, ZBTB5

Column: NIHMS65392-supplement-Dataset1.xlsx-CMPD1_in_Colo205-Unnamed_12; NIHMS65392-supplement-Dataset1.xlsx-CMPD6_in_LS174T-Unnamed_12
Caption: between the effects of compound treatment between LS174T and COLO205 cells (Fig. 5b and **Supplementary data set 1**)
Genes (16): ARNT, EPAS1, FOXO3, HIF1A, IRF2, JUN, KLF6, PAX5, PPARA, PPARG, RXRA, SP1, SRF, STAT3, TBP, VDR

Column: NIHMS65392-supplement-Dataset1.xlsx-CMPD6_in_LS174T-Transcription_Factors
Caption: between the effects of compound treatment between LS174T and COLO205 cells (Fig. 5b and **Supplementary data set 1**)
Genes (27): AHR, ARNT, EPAS1, ERG, FOXO3, HIF1A, HOXC9, IRF2, JUN, KLF16, KLF6, MEF2C, MLXIP, MNX1, PAX5, PPARA, PPARG, RARA, RXRA, SOX9, SP1, SRF, STAT3, TBP, TFAP4, VDR, ZNF746
